Paper: PMC10884306
Source: Rummagene, which extracts columns of genes from supplementary tables. Genes are given as human symbols even where the study used another organism, and not in the table's order.

Column: Table_1.docx-0-gene_name
Genes (32): DHFR, TTK, CENPA, GTSE1, CCNA2, DEPDC1, CDC20, PRC1, KIF20B, MKI67, POLA1, MCM10, SPAG5, HELLS, TACC3, FBXO5, PLK1, POLE2, KNL1, MCM4, KIF23, MCM5, CCNB1, BUB1B, NUF2, DTL, TOP2A, SPC25, ZWINT, CENPE, PLK4, KIF11
